Source: Rummagene, which extracts columns of genes from supplementary tables. Genes are given as human symbols even where the study used another organism, and not in the table's order.

Genes (10): IL17A, IL13, IL5, IL4, IL2, IL10, IL6, IL9, IL7, CCL5
Column: v1.xml-Table_1-Unnamed_0

Paper: PMC6910924
